Source: Rummagene, which extracts columns of genes from supplementary tables. Genes are given as human symbols even where the study used another organism, and not in the table's order.

Genes (13): NF1, KMT2D, CD19, CD70, ACE2, BCL11A, CISH, CD33, TNFRSF17, WT1, KLKB1, HBB, CD5
Column: fbioe-10-942325.pdf-8-E6_E7T1

Paper: PMC9723151
